Source: Rummagene, which extracts columns of genes from supplementary tables. Genes are given as human symbols even where the study used another organism, and not in the table's order.

Genes (5): C9orf72, FUS, MATR3, SOD1, TARDBP
Column: main.nxml-Table_1-Targeted_Gene_for_CRISPR

Paper: PMC12362027
